Gene lists read by software from the paper's tables and supplementary files (Rummagene). Names were converted to human gene symbols, whatever the organism studied; row order is not kept.

Genes (22): ATP7B, CYP27A1, DDC, DLAT, GBA1, GCDH, GCH1, HEXA, HEXB, HPRT1, MTTP, PLA2G6, PMM2, PTS, SLC18A2, SLC19A3, SLC2A1, SLC30A10, SLC6A3, SPR, TH, TTPA
Column: MDS-33-1844.nxml--Gene
Caption: defect, metabolic abnormalities, age of onset, early‐onset symptoms, and treatment, is given in Table **3**  Inborn errors of metabolism associated with eye movement abnormalitiesNP‐C1, NP‐C2GBAHEXAHEXBMTTPCYP27A1SLC2A1ATP7BSLC30A10PKAN2PLA2G6SLC19A3TTPABCKDHA, BCKDHB, DBTGCDHPMM2HPRTPEX genesDDCTHGCH1SPRPTSSLC18A2SLC6A3Multiple genesDLAT

Paper: PMC6587951
